Paper: PMC11091103 (part 3 of 4)
Source: Rummagene, which extracts columns of genes from supplementary tables. Genes are given as human symbols even where the study used another organism, and not in the table's order.

Column: 41467_2024_47634_MOESM4_ESM.xlsx-Fig_4a-GeneName
Genes (1169): GRB2, EFHD2, BZW1, ARL6, MTX1, SRPK1, NVL, MYO1B, PPIB, AGK, SQOR, LMO7, SLMAP, BLVRB, RCCD1, CAP1, VPS4B, MAVS, FEN1, RINT1, PCM1, MSMO1, CUL1, RAB13, COG5, MAP7, PARK7, AGRN, AXL, DOCK5, ERMP1, MYO19, NAGPA, NEDD1, LIN7C, GDAP1, DAB2, GHITM, EBP, BAK1, NRBF2, ATXN2, ARF5, DECR2, ATP5PF, INPPL1, VTA1, COG3, PLCH1, COPG1, EDC3, OPTN, CASP4, FKBP8, ERP44, KCMF1, SYTL4, DHX34, PDIA3, HERC2, EGR4, HCCS, RHOF, VPS16, GBP1, STAU1, SPART, NPR1, SELENOS, AUP1, MST1R, EHD4, HERC1, SEC13, HTT, ARFGEF2, CLINT1, DHX37, CYCS, DHX38, LDHB, GCAT, SORBS3, MXRA7, TF, SLC25A15, NUFIP2, FNBP1, ECSIT, TLN1, LY6K, NOP58, TMED9, LRP8, TRIP6, STIM1, RAPH1, BAD, VAMP2, FKBP2, IRS1, SURF1, MCAT, BROX, ELAVL1, AIDA, EPN1, MTOR, IPO7, NUTF2, SAMM50, PYURF, ATP5PO, ILF3, RAB34, HIP1R, SBF1, REEP5, MCTS1, DLG1, PALMD, BAG3, FSCN1, NONO, CPSF2, SYVN1, TMED4, CERT1, MRS2, VPS35, PLOD1, COPB1, ECPAS, RAB21, AP3D1, AIFM1, VASP, TOMM7, PMPCB, HMGB1, RAB10, TMTC3, ESYT2, TMED2, GBF1, HNRNPC, CELF1, P3H1, WDR44, HNRNPK, BZW2, CEPT1, PRC1, EHD1, CD46, DMXL2, DDX47, LRP1, IFIT5, TECR, ABCF2, SLC33A1, RAB3D, EXOC2, MAEA, NUMA1, MCU, TXLNA, DPM1, BCAP31, STBD1, LDHA, RRP12, CDK9, PHB2, GNPAT, DDX46, TOR1A, PEX6, SYNE2, AP4E1, TPRG1L, UBXN1, ABCE1, EXOG, GOLM1, PIGU, AP3B1, MLH1, LRBA, LSG1, VAV2, SPECC1, CPT1C, CNN2, GLE1, VPS28, ARL2, SLC1A4, ADAM9, MYL6, MFN2, ROR2, ATG9A, TTF1, CLIC1, SVIL, PPP1R12A, MTMR2, FLOT2, TOMM40, GHDC, NUCB1, PSME2, UFL1, MESD, ATP7A, CCPG1, NUP50, PLD1, DDX52, PSMD1, VDAC1, FXR2, TMF1, PAFAH1B1, EIF3D, MED1, B3GALT4, ARL8A, LDLR, ASCC3, IGF2R, TMEM259, DDX18, MYOF, STX7, STX10, RAB42, LMAN2, HNRNPF, SGTB, NTPCR, NCLN, GPAM, FAF1, OLA1, PKD2, COX15, MFF, BRAP, MCM5, NUP93, NELFE, MTX2, SFXN3, NDRG1, DDX20, NUP35, PPIL2, AP2A2, PLOD2, TRAM1, STAT3, NAA10, LONP2, HNRNPM, STK39, MT-CO1, OSTC, STX4, PAWR, HACD3, CD44, ATP9A, APMAP, NUP54, SNX17, TUBGCP4, XPC, APOO, SLC31A2, APOL2, IKBIP, WDR13, MSTO1, CALR, HDAC6, NME2, PMS2, SNX3, DDX21, MTG1, GOPC, ADD1, EMC4, STX12, SYAP1, RUFY1, ROCK1, PTPN2, CEP41, SNX8, CSDE1, SFXN1, TSC2, MICU2, RRAGC, RUSF1, RP2, ARCN1, RAB23, ZC3HC1, ABCG1, NT5C3A, DSG1, GPC1, ZFPL1, GSDME, NRBP1, GSTK1, TUFM, HEXA, RAB14, GPD2, MCFD2, OSMR, MYO10, GGT7, PALLD, GPAT4, DCTN1, DHX9, TMX4, RAB2A, AKAP1, PLAUR, VLDLR, WNT5A, CD109, ATRN, TCAF1, KCNN4, GRN, NBAS, HFE, CISD1, ERO1A, DAG1, VTI1B, CD99, OFD1, CNNM4, PARP9, LPP, EIF3L, SYNE1, MYH9, NOP56, DDX1, APEH, CDC42EP3, VDAC2, MADD, DHRS7, LRP5, RTN3, EXT2, EIF3F, EMD, IGSF8, CRKL, ILK, NPM1, TAMM41, ATP6V0C, RMDN3, SLC25A10, OGFR, DLG5, ABCF1, ARID2, COQ9, ERP29, SCYL2, CCN6, MTCH1, KDSR, FNTA, FHOD1, CDC5L, API5, BCAR3, SNX6, PTH2, LMNB1, NENF, GPHN, VAMP3, ARPC2, ATAD1, DDX5, PPIF, SCP2, NSF, SUN2, NCOR1, LUZP1, STRN4, KIF14, ACOX3, EPS8, ANXA7, WDR1, CMC1, XRN2, CSE1L, EPHA2, TELO2, PSME3, TAPBP, NUP85, VAC14, PDCD6, RRBP1, ANXA5, ABCD3, RNF40, KLC1, EIF3A, CLCN7, GAA, SYMPK, COG1, KNSTRN, AAMP, SEC63, NDC1, RELL1, KRT8, RALA, EIF3E, SDC4, RDH14, COG7, LSS, CD55, SRPRA, COG4, RAB31, TPM1, LEMD3, MCL1, CPNE3, MYO1E, UQCRC2, DCP1A, EHBP1, PRKRA, TBL2, TPBG, PARVB, TTC7A, NDC80, FOLR1, BNIP1, TTC1, QSOX1, PPP1CB, HELZ, ARL6IP5, CKAP5, ACSL4, NCEH1, WDR11, SHC1, EEF1A1, PEX5, FYCO1, CCN2, PJA2, LARP1, P4HTM, SGPL1, TPCN1, YIF1B, RAB5C, TAP1, CLN5, ADCY9, KANK1, TTC17, ERAP1, ABCC4, CPNE1, PRDX6, GNL3L, RPL14, SND1, LEMD2, DRG2, MYO5A, KIF11, VPS41, ARPC3, TBCD, PEX3, PEX19, UBL4A, TACC1, MSH2, LMF2, HK1, DCTN2, MMS19, CERS2, RIPK1, UTP20, RAB1B, STRN3, SPTBN1, EHD2, RDH11, GOSR1, COG6, RAD50, KIF5B, WNK1, GBP2, ITPR3, STX6, FTO, MAP1B, HMMR, HTRA2, ACBD3, RBP2, AGAP3, PI4KA, PCBP2, RDH10, COPA, ATP5PD, VPS53, TIMM23, EWSR1, EMC3, ECH1, NUP98, PRPF19, G6PD, NAA35, AP1G1, TOMM34, FAS, EXOC1, SNTB1, USE1, MPV17, TKT, EEA1, TOR4A, OSGEP, HUWE1, DDOST, XRCC6, RACK1, SLC30A1, VPS39, NOP14, RIT1, ANXA11, ALDOA, MUC16, SYK, STAG2, TIMM44, MCM3, FUBP3, BCAP29, SCYL1, PGAM1, MTA2, VPS29, SDF2, BIRC6, DDX3X, CNOT2, FXR1, PIGT, IPO4, FADD, FBLN5, UQCRB, EXOC3, ARMC1, SURF4, VPS50, COQ7, ABCC9, ERAL1, MATR3, STRN, CRIM1, ECI2, DNM2, ESYT1, RRAS, PELP1, GOLM2, ADRM1, MT-CO2, LARP4, DDX51, OPA1, LMNA, TMEM9, NFX1, NCK1, ABCF3, MED13, ANXA6, MDN1, MTDH, PLEC, USO1, PLRG1, IPO5, DBNL, PLCB3, AKT2, DNM1L, MVP, VPS18, EMC1, EPHB4, TRIP10, AHCTF1, COX5A, PVR, TXLNG, GGT1, WASF3, ZBED1, AP2B1, STX18, ARF6, PIGG, RND3, RAB1A, RAF1, FADS1, SPNS1, PPP1CA, IGF1R, RCC1L, UBXN6, CALU, VAMP7, RAB4A, OGA, HINT1, NMD3, ITSN1, FLNB, GRIK1, GIPC1, NPTN, ADK, KIF3B, RGS11, ABCA2, COPE, HNRNPU, EMC7, AP1S1, LMAN1, PABPC1, KHSRP, MTUS1, ILF2, LETM1, CMC2, RAB5A, SOAT1, CNOT1, MELK, F11R, PTGFRN, AP5Z1, SCRIB, CCNY, PCBP1, ACADM, HLTF, MOB4, PEX1, RAB6A, SPAG9, MAPKAP1, GNA13, MED15, COG2, DSG2, PLOD3, ABCD1, GPRC5A, EPPK1, IVD, STX16, USP9X, MIA2, MET, RPN2, OGT, PON2, MED6, PDE4D, EXOC7, ARFGEF1, COX11, NPR3, REEP3, MAP2, GALK1, WASL, PIGK, COBL, SPG21, PRAF2, SCFD1, FRMD8, CAV2, AQR, MIF, PGK1, ACTN1, JMJD6, RCC2, AMFR, SDHA, MAP4, ACOX1, CDC42EP1, RAB7A, TJP2, AP3M1, PSMD7, TMED7, NSDHL, GTPBP4, EDC4, DOCK9, ITSN2, ALYREF, SAR1A, ATP6AP2, UBAP1, MGST3, AIMP1, VCL, NFXL1, PTGES, RPN1, CHERP, PPM1G, ROCK2, ROBO1, PDS5A, ICAM1, SLC30A9, HK2, HACL2, PPP4C, NAA15, KIFC1, CDK7, DDX6, IRS2, POLR2B, RAC1, CLPX, LAS1L, MPDZ, ALCAM, MUC1, STT3B, CDH11, PLS1, ITPK1, KIF1B, AKAP8, MICOS13, ORC2, TAP2, UQCRC1, EGFR, ANXA1, ARAP1, CSPG4, SYNRG, NOL9, YAP1, TTK, PPIA, MED12, ENAH, BCR, RBMX, GNPNAT1, CYRIB, NOMO2, PTPRJ, MED14, TESC, COPG2, WDR3, AGPS, AP1M1, INTS5, HYOU1, RMC1, DRG1, FKBP5, ARF4, DNER, PLCG1, DIP2A, ACSL3, TTC19, SLC25A32, GNAI3, RAD21, PPOX, VAT1, RFTN1, PKN2, LIMS1, SNX12, FAF2, AAAS, PSMD3, FANCI, RAP1B, RIF1, GRIK4, VPS52, ABCC3, ECE1, CHMP6, MANBA, UBXN4, FRAS1, RER1, ACLY, DDX56, CDK5, STING1, FLOT1, SELENON, AP2A1, TFPI, PLD3, DOCK1, XPO1, UTP18, RHOA, PTBP1, TMED5, UQCC2, EIF3K, PEX14, HEXB, EFR3A, ACSL1, CHMP3, ALDH18A1, XRN1, STIM2, VAPB, CDV3, MAIP1, RRAGA, SLU7, PHPT1, GNAS, CKAP4, OXA1L, PML, PLCD3, ZW10, DDX24, MOGS, HSD17B10, GGA2, TOMM22, TSC1, SACM1L, ANO10, EIF3H, TMX3, XPR1, ARF3, MYPN, RAP2C, SURF2, SRPRB, NRP1, CPNE8, PAF1, HEG1, QPCTL, ZMPSTE24, NUDT9, CANT1, ATP6V0A1, YIPF3, CHMP5, GTF2I, CPT2, L1CAM, CNOT9, MYO1C, GNAI2, PPP1R3A, CCDC51, UXS1, RAB18, ACTB, NME1, ERBIN, TOMM20, PARP1, TIMM13, DHRS3, CDCP1, PA2G4, TNPO3, CTSA, C1QBP, UFD1, CALD1, OCRL, EMC2, DDX17, PTGES2, NOSIP, SDHB, TGM2, KPNB1, P4HB, CPT1A, ANXA4, PUM2, EXOC8, BAG6, CLIC4, ANXA2, MPC2, LYN, DOLK, SCO2, ATG5, NUF2, ASPH, NCOR2, BIN1, UAP1, MYO9B, EVPL, PSMD2, OASL, XPO6, RTN4, ADAR, PCSK9, STX5, UBR4, WIPI2, XRCC5, XAB2, MMGT1, OAS3, MGST1, AP4B1, QSOX2, TFRC, CLIP1, ATP6V1D, CENPU, RAP1A, HSPA9, THEM4, COQ8B, PTPRK, WDR81, WLS, RHOB, TMED3, COPB2, SPCS2, CHMP7, PODXL, TOM1, MGAT1, TFEB, FOCAD, CLCC1, HCFC1, VMP1, ATXN10, PARP4, GNL3, ACBD5, PDIA5, P4HA1, MTCH2, FABP5, MCM4, PPT1, UQCRH, CLGN, EXOC4, PGAP4, MGLL, OS9, ODR4, ALG5, TLN2, DDX54, ZYX, WNT7B, ACAP2, STT3A, RHOT2, HADHA, MCAM, NEXN, CDC42BPB, CUX1, PARD3, ITPR2, CDC42EP4, AP1B1, IPO9, GSTP1, DCXR, HNRNPL, CHD1L, DTX3L, SCAP, RHOT1, NPLOC4, PTPRM, FLNA, PPP6R3, PGAM5, PRKDC, HSDL2, GANAB, ABCB7, GSK3B, NEURL1, SNX2, MED17, GCC2, AGO2, COMT, HADHB, DDX50, TMED1, NUP62, SNX9, UGT8, NF1, AIMP2, GCN1, BRAT1, LMNB2, HGS, FARP1, PHRF1, HDAC3, CEP55, DEGS1, DIS3, HPS6, UBR5, PTCD3, ADPGK, BET1, PAK2, PNPT1, PDE3A, TYRP1, OMA1, SUMO1, CDK1, PTPA, ITPR1, RIN1, VPS45, NOA1, NUCB2, KIF4A, PIN4, MAGT1, MSH3, SRA1, TPR, CD276, RAP2B, WDR6, PPM1A, AIP, PARVA, ACAD9, HMOX2, KIF15, KTN1, AP2M1, BCAR1, HBS1L, TES, RAB35, DMD, STK26, MYORG, EXD2, DIP2B, EMC8, SAR1B, ALG1, EEF1G, FMNL1, PLIN3, PIGS, ELMO2, LSM4, UBXN7, GIT1, EXOC6, GYS1, RCC1, QTRT2, AKAP9, VAPA, STOM, MCM7, TUBGCP6, CHD4, ANXA3, NAT10, CAND1, SNX1, FAT1, BID, SDC2, LZTR1, MACF1, TRAP1, GAK, APLP2, EPS15, VASN, EEF2, PAK1, MICU1, ARL1

Column: 41467_2024_47634_MOESM4_ESM.xlsx-Fig_4d-Unfolded_protein_resopnse
Genes (34): TMED7, SEL1L, VAPA, FAF1, SNAP23, KRT18, SRPRB, HSPA9, SERPINH1, TMED10, TAPBP, CDK5RAP3, RER1, TMED2, FAF2, SRPRA, ERP44, LMAN2, STX6, HSP90B1, TRAM1, CANX, HSPD1, SSR1, SCFD1, SEC23A, SEC22B, ERLIN1, RAB2A, UBXN4, DNAJB11, CALR, GOLGA4, ACADVL

Column: 41467_2024_47634_MOESM4_ESM.xlsx-Fig_4d-Lipid_metabolism
Genes (41): HACD3, ALG1, ZMPSTE24, NCEH1, PTGES2, EBP, SPTLC1, ESYT1, CERS2, ABCB1, ALDH3A2, KDSR, MSMO1, COMT, PCSK9, UGT8, EPHX1, POR, SCARB2, CYB5R3, ACAA1, ABCC1, AGK, HSD17B4, SCCPDH, ACOX3, IVD, SIRT1, C3, CPT1A, PIP5K1A, ABCD3, PLCH1, VMP1, SCP2, CYP51A1, ATP5F1B, B4GALT1, CYB5R1, LRP1, PRPF19

Column: 41467_2024_47634_MOESM4_ESM.xlsx-Fig_4d-Mito_trafficing
Genes (19): NDUFS1, PMPCA, ATP5PD, STOML2, SLC25A6, MCU, NDUFB10, COX4I1, SFXN1, PMPCB, MT-CO2, ATP5PB, NDUFB11, NDUFV1, CYC1, COX5A, UQCRC2, SAMM50, RHOT2

Column: 41467_2024_47634_MOESM4_ESM.xlsx-Fig_4e-Unnamed_1
Genes (88): SLC25A3, OGDH, VDAC2, MRPL37, NDUFV1, CALR, MCU, MDH2, BSG, ITGA1, SRPRA, SAMM50, STX6, PPIB, ATP5F1B, SRPRB, ATP5PD, MT-CO2, SEL1L, UQCRC1, SEC61G, COX4I1, NDUFB10, VDAC1, SPTLC1, DNAJB11, HSPD1, HSP90B1, SRP9, HSPA9, PMPCB, COX5A, MRPS25, CYC1, ICAM1, ACAA1, SDHA, IMMT, NDUFB11, PGAM5, LRP1, RTN4, ITPR1, SSR1, ACADVL, MRPS30, MRPL21, ITGB1, NDUFS1, ALDH3A2, HSD17B4, MAOB, ITGA5, SLC3A2, KDSR, GPD2, SEC23A, MRPL44, ATP6V1G1, PLOD3, UGT8, MAGT1, TMED2, SNAP23, ACOX3, CANX, COMT, MSMO1, GNAS, CYP51A1, TMED7, ERP44, TMED10, UQCRC2, MAOA, SCFD1, MOGS, PMPCA, POR, TAP2, TAPBP, SLC25A6, ATP6V0C, CERS2, ATP5PB, SLC16A3, SEC22B, SCP2

Column: 41467_2024_47634_MOESM4_ESM.xlsx-Supplementary_Fig_29c-2nd_stage_search_Ala_Membrane_Specific
Genes (162): CD276, MCM3, NCEH1, APMAP, PA2G4, PLOD1, ESYT2, STOM, KIF1B, API5, APOL2, TPR, LEMD3, RMDN3, MYOF, PON2, ABCB7, CMC2, DHRS7, PRPF19, QTRT2, NSDHL, ODR4, DMXL2, RIF1, VDAC1, MESD, OS9, SFXN1, CERS2, PLOD2, MPC2, LIN7C, MTX2, CDCP1, EMC3, XRN2, EHD1, PAWR, CALU, ORC2, PAF1, TTC19, IPO4, HYOU1, KTN1, ITPR2, MTG1, HNRNPK, CD55, GNAI3, PRAF2, BIRC6, MTA2, ASPH, SRPRA, ADPGK, HNRNPL, SORBS3, CMC1, SLC25A15, SPNS1, PTGFRN, BRAT1, ANXA3, GANAB, ADAR, PDIA3, EGFR, PARP1, FUBP3, FADS1, CNN2, SDC2, HADHA, HSD17B10, CTSA, IGF2R, P3H1, PTGES, BZW1, VMP1, WASF3, STX12, MICU1, FLOT1, SDHA, FOCAD, GPD2, OGFR, GOPC, EXOG, TUFM, FOLR1, ALG1, CLIC1, ATP5PD, WDR3, HSPA9, PMPCB, GGA2, PLRG1, EMC1, ILF3, TNPO3, ERO1A, MUC1, RPN2, LMAN2, ERP44, PPM1G, UQCRC2, UQCRC1, NONO, SRPRB, HNRNPM, GAA, TBCD, TMED2, PPIF, OSGEP, PLOD3, IPO5, RTN3, EFHD2, CISD1, ALCAM, RRBP1, ATP5PO, AQR, RTN4, CDC42BPB, TMTC3, SQOR, MTCH2, FKBP2, LMF2, LETM1, LAS1L, STRN4, LRP5, NDC1, B3GALT4, BZW2, PTBP1, TECR, FEN1, PHRF1, HNRNPU, FAF2, NCLN, HADHB, MUC16, ARF5, SLC25A10, MATR3, CAP1, UQCRH, FLOT2, NOMO2, ALDH18A1, ARF3

Column: 41467_2024_47634_MOESM4_ESM.xlsx-Supplementary_Fig_29c-2nd_stage_search_Ala_Cytosolic
Genes (101): NAMPT, STRAP, PPIP5K2, SCPEP1, EIF3B, NBN, GRHPR, SPAG5, SMC1A, DECR1, CTBP2, SKIC2, NIPBL, STAT1, DUT, SYNPO, MYH10, PAIP1, ATG3, WAPL, TNPO1, FMNL2, DAXX, PSMD5, SYNC, ACOT2, AMPD2, UBA1, TPP2, ELP1, COPS4, DHX29, PRDX5, SRPK2, PGM1, CDC23, PSMD4, EEF1D, HDAC1, CARM1, SMC3, CXXC1, NCBP1, RRM1, PUM1, ARMC8, GALE, EIF3J, GRWD1, CCT6A, WBP11, MSH6, SHOC2, HARS1, SRP14, UGDH, STIP1, UCHL5, NNMT, PPID, TTI2, PKN1, RBMS2, DUS2, PPCS, LSM7, SPAG1, PRDX1, RABL6, WRAP53, ACTN4, BTF3, SMC4, RING1, PRDX3, GPX1, SRRM1, SRP72, GLRX3, TRIM24, EEF1B2, UBE2K, BUB3, PFDN5, CBR1, ASNS, KRT7, PPP1R13L, CSN2, TXNRD1, PSIP1, GMEB2, EIF3M, C6orf58, BLMH, CDK13, TXNL1, UBE3A, CNOT3, PSMD9, TRIP12

Column: 41467_2024_47634_MOESM4_ESM.xlsx-Supplementary_Fig_29c-2nd_stage_search_Arg_Membrane_Specific
Genes (134): PDIA3, MCM4, ABCB7, ARL6IP5, IGF2R, CELF1, STT3B, RRBP1, TAPBP, MICU1, TCAF1, HSD17B10, NVL, RAD50, MCAM, WDR13, HNRNPK, VPS16, MYO1B, UGT8, PLOD2, RTN4, TFRC, DDX46, WDR3, KTN1, CALU, MTG1, NOA1, MESD, RAB5C, MTA2, CPT2, CCN6, ERP29, NCOR2, BCAR3, PGAP4, APMAP, ALG1, HMOX2, MSH3, TIMM44, STOM, MOGS, ESYT1, STBD1, CHD4, SLC33A1, FLOT2, RIF1, SYVN1, HNRNPM, EMC4, ATG9A, HADHA, NUP50, NONO, MSH2, PAF1, OMA1, NUDT9, ANXA6, B3GALT4, ECE1, TRAP1, HSPA9, MMGT1, MCU, SPNS1, MCM3, PMPCB, LMF2, COG6, GANAB, FUBP3, TUFM, ITPR3, SDHA, FLOT1, ATRN, PTGES, SAR1A, AGAP3, SDC2, MYOF, AKAP8, AQR, DDOST, MUC1, HNRNPU, ALCAM, TLN2, ABCG1, DDX24, LARP1, DHX38, MUC16, LMNB2, UQCRH, XRN2, MLH1, CDK9, HCFC1, MGST3, GPD2, PPIB, CERS2, P3H1, ALDH18A1, ANXA2, NOMO2, PLOD1, TPR, GCAT, EBP, CTSA, PTBP1, VAT1, TMTC3, ITPR1, IKBIP, NCLN, PELP1, MGAT1, ATP5PO, UQCRC1, SYNE1, CAP1, MATR3, LRP1, API5, PTPA, TAP2

Column: 41467_2024_47634_MOESM4_ESM.xlsx-Supplementary_Fig_29c-2nd_stage_search_Arg_Cytosolic
Genes (95): COPS4, PSMD6, SMC2, NUDC, NTMT1, NELFA, HTR5A, ELP1, YLPM1, PEG10, OTUD5, SMC3, PIR, CBR1, ACTN4, TNPO1, ARPC4, IGBP1, ASB9, HSPB1, PDE12, RBMS1, RRM1, FKBP4, KDM5B, FLII, UBA3, EEF1B2, PPID, MTA1, WRAP53, PDS5B, SFPQ, KYNU, NUP37, KRT7, LARP7, PGM3, PHGDH, ACOT7, G3BP1, RIOK1, PRDX1, XRCC4, MAF1, SMG1, SRP68, MCCC2, FBXO7, SRRM1, WDR26, ORC4, CNDP2, SYNC, POLR3C, AHCY, ACOT2, SNRPD1, GFPT1, PSMD5, PSMD9, GRWD1, ATM, DERA, SMC4, IPO8, MAT2B, TPRKB, NRDC, PSMD4, FDPS, DUT, GSTM3, STK38, GSX1, MYH10, C6orf58, UMPS, RING1, SRP72, CTBP2, TXNRD2, POGZ, EGLN1, HNRNPD, PAIP1, UBA1, STIP1, PDCD4, RBM4, PPIP5K2, ERCC2, TPM3, IFIT1, SBDS

Column: 41467_2024_47634_MOESM4_ESM.xlsx-Supplementary_Fig_29c-2nd_stage_search_Asn_Membrane_Specific
Genes (101): AUP1, ATP9A, ABCF2, PAF1, PPM1G, RTN4, VAMP7, REEP5, ACSL3, SDHA, PON2, PLAUR, MCM4, ANXA2, NCEH1, TPR, SQOR, STOM, ALG1, MYOF, STRN4, SYNE2, CMC1, ACSL4, NSDHL, OSTC, HYOU1, B3GALT4, PDIA3, TMEM9, HADHA, MTDH, DHRS7, HSPA9, MOB4, DDX18, GNAI3, VDAC1, PTBP1, PRPF19, COG7, PLOD3, MPDZ, ALCAM, FAF2, CTSA, XRN2, ITPR1, STT3B, ALDH18A1, ADAM9, SLMAP, LAS1L, EWSR1, SFXN1, API5, CD55, ARF3, CHD4, ZMPSTE24, XAB2, WDR13, SRPRA, ILF3, RPN2, AKAP8, HSD17B10, PLOD1, PA2G4, KDSR, TAPBP, NUP62, APMAP, FOLR1, CLIC1, GRIK1, ADAR, ACADM, ITPR3, PPIB, HMGB1, HNRNPU, IGF2R, HNRNPK, MSH2, HNRNPM, LRP1, DSG2, GTF2I, UQCRC1, TUFM, GANAB, HMOX2, ESYT1, ERBIN, MUC1, TFRC, EGFR, LDLR, IPO5, CCN6

Column: 41467_2024_47634_MOESM4_ESM.xlsx-Supplementary_Fig_29c-2nd_stage_search_Asp_Membrane_Specific
Genes (221): PLOD2, VAT1, CCN6, VAMP7, PA2G4, GPRC5A, TBCD, B3GALT4, ACAP2, KTN1, MCAM, UQCRH, PHB2, EHD4, GTF2I, ERBIN, HSDL2, STT3B, ASPH, ADCY9, TMEM9, TLN2, ADAM9, ECE1, MELK, RPN2, ACSL4, HSD17B10, PIGS, SCRIB, P4HA1, IPO5, MGST3, HADHA, MTDH, UQCRC2, DHX34, RDH11, MCM4, CAP1, TTC7A, EWSR1, PRPF19, FLOT2, COX11, FEN1, AP3M1, ATP5PF, PTBP1, TFPI, TYRP1, VLDLR, RRBP1, CCPG1, CNN2, GPD2, VDAC1, NSDHL, DDX46, RAB42, NCEH1, CLGN, BIRC6, MSH2, XRN2, FAF2, PPIB, FRAS1, PIGU, TOMM20, EGFR, SLC31A2, MUC16, NOP14, ABCB7, PLOD1, ATP5PD, STOM, SYNRG, LMAN2, TFRC, STT3A, UQCRB, AQR, QSOX1, ARL6IP5, IGF2R, PGAP4, PPIF, GNL3, SELENON, ITSN2, MET, CTSA, PALMD, PARP1, ILF3, MIA2, EPPK1, MESD, ERP44, MACF1, CD55, EMC1, RDH10, MGST1, WNT5A, OGFR, NOMO2, VAPB, MTARC1, PTGFRN, TMED2, PDIA3, DHX38, ITPR1, CDC42BPB, MCM3, CAV2, CDCP1, ANXA2, NONO, MICU2, RTN3, COG1, TOR4A, LRP1, EHD1, HFE, AP3D1, WASF3, HSPA9, IGF1R, MSH3, PHRF1, BZW1, TUFM, TMED5, DIP2A, EMC2, PLOD3, SQOR, AIDA, LAS1L, UQCRC1, IPO4, ESYT1, ZMPSTE24, DDX56, HYOU1, OSGEP, GANAB, TPR, ADAR, RTN4, COBL, RAB3D, PLRG1, CPT1A, PODXL, RUSF1, CDC5L, NCOR2, CHERP, ROBO1, CLIC1, SYTL4, TRAP1, FUBP3, CERS2, SYNE2, P3H1, CNNM4, MYO1E, DDX24, FADS1, MED12, ALDH18A1, HNRNPU, RIF1, LZTR1, BRAT1, PMPCB, TIMM13, ICAM1, ACAD9, PON2, TMX3, TPBG, ACBD3, VDAC2, IKBIP, TAMM41, SPCS2, SDHA, LETM1, SDC4, ALCAM, MUC1, CDC42EP4, ANXA6, ALG1, LDLR, PCSK9, CALU, SUN2, SPNS1, ERO1A, SLC1A4, MYOF, TMED4, VPS39, NUCB1, API5, HNRNPK, NPTN, SCYL2, ACSL3, MATR3, ABCA2, FOLR1

Column: 41467_2024_47634_MOESM4_ESM.xlsx-Supplementary_Fig_29c-2nd_stage_search_Asp_Cytosolic
Genes (174): UBA1, OPLAH, TPT1, DCAF8, ACACA, SKP2, CDC73, STRAP, RIOX2, PDXK, DUT, WDR62, EIF3G, COPS7B, LCMT1, POLR3H, TFG, MAT2B, KRT7, IPO11, MRE11, PRMT1, SRPK2, UBR2, NUDC, CAPZB, BUB1B, BAP1, SMC4, NUP37, RRM1, HDAC7, WAPL, PSMD5, GRWD1, ATM, TFCP2, POLR3C, ORC4, SYNPO, FMNL2, STIP1, SMC3, NXN, UPF1, RBBP6, HSF1, ELP1, TUT7, COPS4, EIF3M, BUB3, PRDX3, AHCY, RPE, POLR1C, NIPBL, ARPC5, POLR1G, ASNS, SKIC2, GORAB, TXNRD1, PPP1R13L, MSH6, UBA6, MCMBP, CDC37, EIF3J, CUL4B, SPAG1, ABCD2, UMPS, GPX1, RBM4, RING1, SKIC8, TRIO, MZT2B, PGM1, AASS, EIF3B, VRK1, ECD, SMC2, RIOK1, SRP72, RAE1, FKBP4, ACAA1, STAT1, PEBP1, RBBP4, TPM3, TPX2, PRPS1, PRDX5, NRDC, AURKB, CNDP2, PCCB, TXNRD2, HPRT1, HSPB1, SRP54, SKIC3, TKFC, C6orf58, BTF3, FDPS, TNPO1, UBE3A, NXF1, CCT6A, SPAG5, PAIP1, ZMYM2, G3BP1, KYNU, XIAP, NTMT1, MSRB3, NFS1, PABPC4, C9orf78, NCOA3, GON7, PSMD4, EEF1B2, TPM2, PRDX1, TBCA, HNRNPD, ACTN4, NAMPT, NPM3, WRAP53, COX19, BPNT1, GALE, PSMG1, GNE, ACOT2, OBSL1, RBMS2, PYGL, PPIE, POLR3E, PSME4, HSPB8, SRSF2, SNRPD1, DHX36, MYH10, PPP6R1, CSN2, CNN3, HDAC1, KDM5C, EEF1D, PSIP1, MCCC2, NUDT5, INTS9, PMM2, THOP1, SKP1, NNMT, HARS1, EP300, NFAT5, EIF2A, ISCU, TRIM21

Column: 41467_2024_47634_MOESM4_ESM.xlsx-Supplementary_Fig_29c-2nd_stage_search_Cys_Membrane_Specific
Genes (146): NUP50, VASN, RMDN3, WNT5A, MED17, MCAM, MATR3, EMC1, DDOST, MTCH2, NONO, ZFPL1, B3GALT4, ANXA2, RRBP1, NSDHL, TUFM, CMC1, LSS, ALG1, AUP1, HADHA, TAPBP, ITPR2, PLOD2, NPTN, MYOF, PPIB, ACSL3, MCM3, CTSA, EMC2, LRP5, HYOU1, P3H1, KTN1, MET, RTN4, API5, STT3B, HSD17B10, ERP29, PDIA3, CPT1A, SAR1A, PARP1, ECPAS, GPD2, ALCAM, TMX3, CMC2, PON2, GNL3, BCAP29, RCC1L, PPOX, RTN3, PLOD3, PPIF, SDHA, SFXN1, HEXB, BRAT1, BZW1, HNRNPU, EHD4, VDAC2, MCM4, HCCS, SLC30A1, TRAP1, NUDT9, ADAR, NAT10, NFXL1, RUSF1, CCPG1, SACM1L, GNAI3, CYRIB, UQCRC1, HCFC1, FEN1, PLOD1, DSG2, PRPF19, SFXN3, ECE1, APMAP, NAGPA, LRP1, TFRC, ATP9A, UTP20, IGF2R, CLIC1, FOLR1, DLG5, VPS18, MCU, ITPR3, ALDH18A1, ESYT2, SOAT1, ITPR1, CNN2, HSDL2, BZW2, VMP1, ATP5PO, ACADM, KIF1B, AGRN, EWSR1, RDH11, LDLR, UQCC2, PTGES, PA2G4, LMF2, CD55, DDX24, CAP1, SEC63, IPO4, GANAB, MT-CO1, UQCRH, MUC16, KDSR, HNRNPK, ATRN, ACSL4, SLC25A32, PTPRK, FAF2, AP5Z1, ACBD3, SGTB, GTF2I, MICU1, EGFR, VDAC1, ATP5PD, VLDLR, MTA2

Column: 41467_2024_47634_MOESM4_ESM.xlsx-Supplementary_Fig_29c-2nd_stage_search_Cys_Cytosolic
Genes (99): FDPS, CTU2, STRAP, IFI30, PPIE, SNRPD3, RAP1GDS1, OPLAH, EIF3J, UMPS, OXSM, PMM2, ACAA1, PEBP1, IPO8, TXNL1, SPAG1, ELOB, MT-CYB, XPO5, PAIP1, PER1, TNPO1, SKIC8, EIF3C, LTN1, RIOX2, TPM3, UBR2, INTS11, IVNS1ABP, GPX1, DCK, HDAC1, RBBP4, UGDH, TRIM21, NNMT, ACTN4, PRDX5, CEP85, PABPC4, C6orf58, MYL6B, SRPK2, CCT6A, TRIP12, UBA1, NIPBL, EIF3B, DUT, MAF1, HNRNPD, PRPS1, ABCD2, EIF3M, OBSL1, LSM7, DECR1, ACACA, WDR26, CDK13, PRDX1, FAHD1, SPAG5, NR3C1, PSMD5, MSH6, RBBP7, UBE3A, UBE2I, KIF23, NFKB2, STIP1, SBDS, BAG2, IFIT3, PRMT1, EEF1D, NAGK, SFPQ, KDM5C, AGFG1, DHX30, TXNRD1, COPS6, CNOT3, LSM2, PHGDH, MCCC2, CAPZB, EEF1B2, NPM3, UBR1, THOC7, GSTO1, RRM1, NIT2, MTAP

Column: 41467_2024_47634_MOESM4_ESM.xlsx-Supplementary_Fig_29c-2nd_stage_search_Glu_Membrane_Specific
Genes (294): FOLR1, OS9, PLD3, DDX47, IPO4, TFRC, IGF2R, API5, NUCB1, LRP1, EMC2, LRP8, NONO, BROX, SLMAP, VDAC2, ACBD3, FOCAD, MANBA, TTK, UQCRB, UQCRH, ADPGK, ATG9A, CLIC1, MUC16, TMED2, AP3D1, SRPRA, DDX18, ACAD9, USE1, MED17, AP3M1, TMEM259, MGST3, HACL2, PODXL, HSDL2, HNRNPL, CDK9, NRBP1, LMF2, PIGK, UQCRC1, KTN1, CEP55, TBCD, REEP5, EGFR, UTP20, EHD4, NDC1, CALU, AXL, ERO1A, RTN3, TOMM22, SYNE2, RPN2, APOL2, GHDC, GGA2, ITPR1, TNPO3, PTGFRN, TTC19, CHERP, PA2G4, PPIB, ADAR, MGST1, SCO2, DSG2, NVL, COG7, PLAUR, GPD2, PHB2, COQ9, MUC1, WDR3, STIM2, EPHA2, EHD1, LAS1L, ABCG1, NCLN, TAPBP, UQCRC2, YIPF3, MTA2, ACSL4, PLOD3, SEC63, MCM4, QSOX2, DDOST, ILF2, TRAP1, RELL1, DDX54, OSMR, PARP1, TLN2, PGAP4, TPR, ATP5PO, MCAM, LY6K, ARF3, VMP1, LMAN2, PMPCB, TYRP1, BCAR3, CDCP1, ANXA6, MTDH, NT5C3A, FAT1, SCAP, STOM, DDX24, STRN4, CDC42BPB, PON2, HNRNPM, ASPH, NEXN, LARP1, PKD2, DIP2B, NOP56, FUBP3, SQOR, CSPG4, COG1, IGF1R, CMC2, TOMM20, DEGS1, GOLM1, CPT1A, ABCC3, HCCS, MYOF, TECR, SFXN3, POLR2B, ZC3HC1, COX15, VAPB, ABCA2, RUSF1, NRBF2, MESD, PPM1G, STRN3, HMGB1, EPPK1, P3H1, PLD1, IPO5, BZW1, OSGEP, ATP5PD, FYCO1, DMXL2, LEMD3, ANXA2, PRAF2, MCM3, SPNS1, VDAC1, IVD, GPAM, SCRIB, AIDA, ESYT2, ATP6AP2, RFTN1, TMX4, RMDN3, EFHD2, HSD17B10, DCXR, CHD4, SAR1A, ADAM9, ALDH18A1, NSDHL, OSTC, FAF2, ALCAM, MCU, PTBP1, ARL8A, BZW2, ANXA4, TMEM9, FLOT1, NUP62, TFPI, CLCC1, FEN1, ESYT1, SLC30A9, ACSL3, RRBP1, ANXA3, KIFC1, TMED4, RAD50, CELF1, PAWR, CDC5L, ADCY9, UQCC2, LDLR, DDX51, GPAT4, HADHA, GANAB, CD55, CD276, NOMO2, OGFR, MPDZ, HEXB, AP3B1, SDC4, MAVS, ABCC9, EMC7, MSH2, HADHB, MACF1, MTARC1, PLOD1, CDH11, MOB4, SOAT1, WNT7B, CERS2, NAT10, EMC1, ILF3, HNRNPK, SRPRB, HSPA9, PDIA3, HYOU1, AKAP8, B3GALT4, NOP14, CAP1, SDHA, TRAM1, HNRNPU, PELP1, ZMPSTE24, ZFPL1, MOGS, TUFM, XRN2, DHX38, MET, P4HA1, CLCN7, CLGN, NOL9, SAMM50, F11R, PPOX, RTN4, DDX46, CTSA, STX18, FADS1, ECPAS, ARF5, GTF2I, RIF1, TMX3, PRPF19, VAT1, NPTN, GNAI3, DDX52, MICOS13, STX12, ERP29, SLC1A4

Column: 41467_2024_47634_MOESM4_ESM.xlsx-Supplementary_Fig_29c-2nd_stage_search_Glu_Cytosolic
Genes (223): UGDH, GFPT2, UACA, RTCB, PAIP1, IKBKG, RRM1, TXNRD2, SHOC2, UMPS, PPIP5K2, IPO8, POLR1G, MZT2B, RABL6, DCAF8, HARS1, DUT, IL18, DCTN4, RAI14, CSNK2B, CENPF, PGM2, CTBP2, RBMS1, NCBP1, TNPO1, ACTN4, CDC27, KRT7, COPS8, POGZ, EP300, EEF1D, GLRX3, POLR1C, PATL1, SFPQ, EGLN1, TPM3, NAMPT, RBM8A, BAG2, FLII, WAPL, SPC25, PGM3, IGBP1, RXRA, PYGL, NIT2, SMC3, VBP1, DCK, PPID, ACACA, SMC2, THOC7, UBE2I, RBM4, UPF2, CDC37, TPX2, NFKB2, FDPS, RING1, TRIO, EXOC5, HDAC7, WBP11, UBA1, URGCP, AHSA1, PEBP1, BPNT1, EIF3M, EIF2D, TPRKB, TPM2, YLPM1, UBE2S, INTS9, STRAP, DNPEP, PFDN5, TRIP12, SKP1, PEG10, DHX29, PDXK, CWC22, EEF1B2, LCMT1, UBA3, PSMD4, CNDP2, DECR1, ZWINT, SSU72, PRMT1, CSN2, MANF, RIOK2, MCCC2, NXN, STAT6, POLR2D, HPRT1, GRHPR, PABPC4, HTR5A, SRP14, NRDC, WDR77, MYH10, PRDX3, NUDC, MEN1, RBBP7, PRDX5, GSTO1, SEPTIN7, LARP7, OXSR1, HSPB1, CUL4B, TXNRD1, CAPZB, HNRNPD, GGCT, SNRPD2, NUDT5, OXSM, SMC4, RUSC2, PPIE, TXNL1, GPX1, DPP3, MCMBP, TUT7, NT5C, TFDP1, EVI5, PPP6R1, OBSL1, SMAD2, G3BP1, PGM1, PPP1R13L, COPS5, NAGK, ZMYM2, POLR3B, BAZ2A, IFIT2, RNF25, RBBP4, EIF3B, PDCD4, SMC1A, MCCC1, TPT1, C6orf58, COPS6, SDSL, FKBP4, BTF3, CNN3, SPAG1, ELP1, PSIP1, PSMD6, RAE1, TSR1, GSTM3, ACAA1, NUB1, PSMD5, HDAC1, GMEB2, UCHL5, TWF1, GAMT, XPO5, ANAPC16, DHX8, SEPHS2, QDPR, PSME1, PSMG1, HMGCL, GRWD1, NQO2, GSTZ1, MRTFA, PUM1, MSH6, SKP2, ELOB, ADH5, MTAP, ACOT2, SMG1, CCT6A, SAMD9, RNASE8, FMNL2, KDM4A, ALDOC, NELFA, UCHL3, EIF2A, RBM4B, TFG, MAF1, SNRPD3, PHGDH, TTI2, MTA1, GORAB, STIP1

Column: 41467_2024_47634_MOESM4_ESM.xlsx-Supplementary_Fig_29c-2nd_stage_search_Ile_Membrane_Specific
Genes (135): STOM, MTARC2, TFRC, QPCTL, MATR3, TUFM, XRN2, STX7, VDAC2, MYOF, ADAR, NEXN, MCM4, SOAT1, MAVS, TRAP1, MACF1, PARP1, ALDH18A1, UQCRC2, RPN2, EHD1, SYTL4, TIMM13, TAP1, PPIB, XAB2, MCU, GANAB, FLOT1, TIMM44, VDAC1, NVL, CAP1, HSDL2, ANXA6, CNN2, CMC2, ILF3, TAPBP, TECR, CLIC1, ITPR1, COQ9, DHRS7, NOMO2, MCAM, PMPCB, B3GALT4, PDIA3, TYRP1, ROBO1, ODR4, ABCC3, SAMM50, HADHA, NDC1, ILF2, MESD, MTCH2, GOLM1, DNER, STRN4, EGFR, SCRIB, RIF1, BZW1, DEGS1, ATG9A, ECE1, NCEH1, MTDH, HSPA9, ANXA2, LETM1, RAD50, UQCRC1, MCM3, PLAUR, ACADM, PODXL, SFXN3, CCDC51, NUP50, GOLM2, DDOST, PELP1, MTX2, PLOD1, CDC42BPB, RAB34, PRPF19, GGT1, MGST3, VPS45, AGAP3, SEC63, IPO5, EFHD2, HSD17B10, KANK1, PLOD3, CRIM1, CISD1, HYOU1, PLRG1, ACSL4, NT5C3A, IPO4, HNRNPK, ASPH, UTP18, MOB4, FOLR1, RTN4, HNRNPM, PON2, RRAS, SAR1A, PA2G4, HNRNPU, HCCS, WDR3, DDX46, GPD2, PTGFRN, CPT1C, ABCB7, MYO1E, FLOT2, PTBP1, CHD4, UGT8, MTARC1, RMC1

Column: 41467_2024_47634_MOESM4_ESM.xlsx-Supplementary_Fig_29c-2nd_stage_search_Lys_Membrane_Specific
Genes (103): HSPA9, ARF5, DHX38, RTN3, CDC42EP4, MTDH, ARF3, ZMPSTE24, PLAUR, VDAC1, PYURF, AP4E1, CELF1, UGT8, LETM1, MYO1E, TAP1, HSD17B10, ILF3, AP3B1, ADAR, HNRNPK, CAP1, MUC1, CD55, DHRS7, TMED5, RRBP1, SDHA, IGF2R, P4HA1, HYOU1, FOLR1, TFRC, MYOF, MSH2, VAPB, PMPCB, PTPRM, PON2, PLOD1, HCFC1, EGFR, GNAI3, HEXB, TECR, PTBP1, MESD, ERBIN, NOMO2, B3GALT4, DDX50, ATP5PO, HNRNPU, HNRNPL, MOGS, PPIB, LMF2, RPN2, ALCAM, TUFM, EGR4, NUP62, HADHA, VDAC2, ANXA2, TRAP1, CISD1, F11R, SYNRG, MTCH2, GPD2, ACSL3, LMAN2, MCM4, ACADM, GANAB, COG6, CLIC1, ALDH18A1, SRPRB, SLC1A4, NENF, FOCAD, NOA1, MCAM, RTN4, PRPF19, CALU, ITPR1, EWSR1, MCM3, ERO1A, RER1, VPS45, NONO, PDIA3, ECPAS, APLP2, ANXA6, RMDN3, PA2G4, UTP20

Column: 41467_2024_47634_MOESM4_ESM.xlsx-Supplementary_Fig_29c-2nd_stage_search_Lys_Cytosolic
Genes (51): NAMPT, PDCD4, ELOB, SBDS, EEF1B2, SMC3, SMC1A, NR3C1, PRDX1, COPS8, PSMG1, MYH10, COPS4, TUBGCP5, TNPO1, EEF1D, TPM2, DCAF8, G3BP1, BAG2, CBR1, SPAG1, RRM1, AHCY, UBE3A, PEBP1, PYGL, EIF3B, DHX8, EIF3J, DPP3, DECR1, IGBP1, ACAA1, PDS5B, STIP1, RTCB, UBA3, TXNRD1, SMAD4, CUL4B, GRHPR, ACTN4, LTV1, MYL6B, ABCD2, TPT1, KRT7, HAGH, FKBP4, TSTD1

Column: 41467_2024_47634_MOESM4_ESM.xlsx-Supplementary_Fig_29c-2nd_stage_search_Phe_Membrane_Specific
Genes (173): SCYL2, SLC25A32, PMPCB, RBMX, NEURL1, NUP50, MSH3, EHD1, MGST1, UQCRC1, RP2, P4HA1, GPD2, QSOX2, MED14, PARP1, PA2G4, SDF2, PTBP1, TF, HSPA9, PHB2, FLOT1, TMED7, ATP5PO, COX11, CMC2, RELL1, VDAC2, MOGS, TFRC, PDIA5, ILF2, FOLR1, UGT8, VDAC1, IPO5, HSD17B10, NONO, STT3B, VMP1, CALU, B3GALT4, CPT2, SYVN1, MTCH2, TUFM, CMC1, NCEH1, HLTF, SLMAP, ECE1, ILF3, SGPL1, ITPR1, NCLN, REEP3, CPNE8, AP3B1, CHD4, TMTC3, P3H1, PAF1, ADAM9, NUCB1, LMF2, BROX, SRPRA, MSH2, ATP9A, UQCRC2, ARF3, XRN2, ROBO1, RPN2, GAA, MYOF, CAP1, ADAR, ANO10, PLOD1, LETM1, CERS2, CDH11, MED6, ALG1, TECR, ZBED1, NT5C3A, ATP5PD, CLCN7, MCM4, MMGT1, AGRN, VAPB, NOP56, LMAN2, MYO1E, MCAM, TTC7A, PON2, MTARC1, RTN3, GGT1, IGF2R, NSDHL, GHITM, CTSA, EXD2, PDIA3, HNRNPM, ALCAM, DSG2, MST1R, ACSL3, ZMPSTE24, ERP44, SCRIB, RCC1, TAP1, SOAT1, ATG9A, MGST3, SDHA, RTN4, KTN1, HACD3, GNL3, ERP29, NDC1, GANAB, GTF2I, HYOU1, PPIF, STOM, HACL2, NOMO2, TMX3, TLN2, ESYT1, TRAP1, FAF2, PELP1, MTDH, CPT1A, BZW1, PTPRJ, SFXN1, MCM3, PTGFRN, HNRNPL, MICOS13, EGFR, HNRNPU, ABCG1, ACSL4, AIDA, HADHA, CCPG1, PPOX, MATR3, MTA2, PLOD3, CLIC1, SRPRB, PPIB, HADHB, DDX24, PRPF19, TIMM44, ERMP1, API5, HNRNPK

Column: 41467_2024_47634_MOESM4_ESM.xlsx-Supplementary_Fig_29c-2nd_stage_search_Phe_Cytosolic
Genes (140): BTF3, ACTN4, CUL4B, DCAF8, VBP1, SDSL, MOV10, TPT1, SMC2, ARMC5, SEPHS2, HERC4, ARPC5, PRDX5, MAT2B, PFDN5, RRM1, ZWINT, SPC25, NXF1, BUB3, INTS9, PRPS1, ACOT2, GAMT, PPP6R2, CSNK2B, PRPF3, FAHD1, TXNRD1, CBR1, HSCB, KYNU, DHX29, SMG1, EIF3M, DECR1, TSNAX, XRCC4, CDK13, RECQL5, NCKAP1, NUDT5, AGFG1, RNF25, LTN1, NPM3, TXNRD2, EIF3C, PABPC4, PSMD5, TNPO1, SSU72, SNRPD1, HNRNPD, PEG10, P4HA2, PUDP, SKIC8, G3BP1, STAT6, TOP2B, HARS1, RIOX2, CDC16, COPS5, FMNL2, TWF1, KIF23, MCCC2, HPRT1, EIF3B, ACOT7, TFG, FLII, TXNL1, CEP97, UBA6, HDAC1, UACA, UBA1, WIPF1, SRSF2, XPO5, PYGL, SNRPD2, PRMT1, G3BP2, DHX30, CEP85, XPO4, PRDX1, PIR, SKIC2, DCTN4, BUB1B, HSPB8, DUT, NCBP1, MSRB3, SRP68, POLR1G, RRP1B, PCCB, ACAA1, COPS4, NELFA, PSME4, SFPQ, RBBP7, RBBP4, MYL6B, DPP3, SKP1, GPX1, GSTM3, ECD, ELOC, RUSC2, ABCD2, URGCP, MYH10, EIF3I, EIF3G, ELOB, PAIP1, EEF1D, CDC23, C6orf58, CCT6A, TRIP12, SMC1A, TFCP2, POLR3B, CTBP2, EEF1B2, CENPF, GSK3A, GFPT2, NFU1

Column: 41467_2024_47634_MOESM4_ESM.xlsx-Supplementary_Fig_29c-2nd_stage_search_Pro_Membrane_Specific
Genes (156): FOLR1, SDHA, OSTC, ITPR1, GNAI3, ACAD9, HSPA9, GOLM2, HACL2, IGF2R, HNRNPU, RTN4, CD55, ADAR, PDIA3, ALCAM, TAPBP, PLOD3, GRN, VASN, VDAC2, PARP1, DDX24, CHERP, ACSL4, WASF3, DDX52, DMXL2, UQCC2, ABCF2, APMAP, B3GALT4, TBCD, GTF2I, PON2, RTN3, UQCRC1, PPM1G, SYNE2, TECR, ERP29, ANXA2, PAWR, XRN2, PRPF19, NVL, HNRNPK, ECE1, RELL1, STOM, HCFC1, IGSF8, OS9, NUP50, PAF1, TPCN1, STX7, NELFE, COX11, ACBD3, MYPN, MYOF, MTDH, ASPH, ACSL3, DHX37, COX15, RUSF1, TMX3, ACAP2, ACADM, LARP1, SUN2, CNN2, FAF2, ILF2, PELP1, ATP5PO, GANAB, P3H1, NOMO2, DSG2, BROX, HADHA, EWSR1, TUFM, SRPRA, PPOX, PTGFRN, HYOU1, MCAM, UQCRC2, HNRNPL, MAEA, CNNM4, WNT7B, TMX4, PPIB, ERO1A, QPCTL, CLIC1, PLOD2, NSDHL, CLCC1, ESYT2, NONO, EBP, ESYT1, FOCAD, CD276, FEN1, SRPRB, AQR, CTSA, TPR, HNRNPM, SNTB1, MTA2, NMD3, CLCN7, VAT1, MCM3, MATR3, SCAP, MUC16, SPNS1, VAPB, API5, GGT7, LMF2, CPT1A, LRP1, NAT10, TFRC, MGST1, SQOR, EHD1, ECPAS, PTBP1, PMPCB, ERP44, SORBS3, EGFR, HSD17B10, TLN2, PA2G4, MCFD2, L1CAM, MESD, DHX38, P4HA1, AUP1, GPD2, ACSL1, HCCS, GAA
